Paper: PMC6951398
Gene lists read by software from the paper's tables and supplementary files (Rummagene). Names were converted to human gene symbols, whatever the organism studied; row order is not kept.

Column: fonc-09-01453.nxml--Genes
Caption: The detailed results before and after treatment with trastuzumab and lapatinib are listed in **Table 1**  Results detected before treatment with trastuzumab and after resistance to treatment with trastuzumab and lapatinibHER2BRCA1PTENKRASPD-L1*TMBMSITP53EGFRSTK11MDM2
Genes (9): BRCA1, CD274, EGFR, ERBB2, KRAS, MDM2, PTEN, STK11, TP53
